Paper: PMC7648057
Source: Rummagene, which extracts columns of genes from supplementary tables. Genes are given as human symbols even where the study used another organism, and not in the table's order.

Column: 41540_2020_Article_158.nxml--Target
Caption: a higher rank to target genes. As shown in Supplementary Table 4 and Table **1**  The rank of the top known target for 16 FDA-approved drugs from drug-target prediction with different types of representationsHMGCRPSMB10, PSMA3, PSMA1, PSMA5, PSMB7, PSMB5, PSMA8, PSMB1NR3C1BRAFARATP1A3, FXYD2, ATP1B1IMPDH2LCK, YES1CACNA1DVDRKCNJ11TUBB6, TUBA1A, TUBB2A, TUBB2CAGTR1TOP1ESR2
Genes (11): AGTR1, AR, BRAF, CACNA1D, ESR2, HMGCR, IMPDH2, KCNJ11, NR3C1, TOP1, VDR
